Paper: PMC5709465
Source: Rummagene, which extracts columns of genes from supplementary tables. Genes are given as human symbols even where the study used another organism, and not in the table's order.

Column: 239_2017_9819_MOESM5_ESM.xls-Table_S3-GeneName_gene_names_of_human_mitochondrial_F1Fo_ATP_synthase_subunits; 239_2017_9819_MOESM5_ESM.xls-Table_S5-GeneName_gene_names_of_human_mitochondrial_F1Fo_ATP_synthase_subunits
Caption: Supplementary material 5 (XLS 4206 KB)
Genes (17): ATP5F1A, ATP5F1B, ATP5F1C, ATP5F1D, ATP5F1E, ATP5MC1, ATP5MC2, ATP5MC3, ATP5ME, ATP5MF, ATP5MG, ATP5PB, ATP5PD, ATP5PF, ATP5PO, MT-ATP6, MT-ATP8
